Gene lists read by software from the paper's tables and supplementary files (Rummagene). Names were converted to human gene symbols, whatever the organism studied; row order is not kept.

Genes (404): A2M ABLIM1 ACTA2 ACTB ACTG1 ACTG2 ACTN1 ACTN4 ADAMTS1 ADAMTS4 AFF4 AK4 AKAP9 ALDH7A1 ANKHD1 ANKRD10 ANO1 ANXA1 AP2M1 APLP2 APP AQP1 ARGLU1 ARHGAP5 ARHGEF7 ARL6IP1 ARLN ARPC1A ARPC2 ASPH ATP2B1 ATP2B4 ATP5F1B AXL BGN BNIP2 BPTF BST2 BTG2 C6orf89 CALD1 CALM1 CAP1 CASP1 CAV1 CCN1 CCN2 CCND3 CCNL1 CCNL2 CCT7 CD59 CD81 CD9 CDH6 CDKN1A CEP68 CFI CLDN11 CLIC4 CLU CNBP CNN2 CNN3 COL4A1 COL4A2 COL6A1 CORO1C CPNE8 CREBRF CRIP2 CRISPLD1 CRTAP CRYAB CSDE1 CSRNP1 CSRP1 CTDSP2 CTNND1 CTTN CXCL14 CYFIP1 DDX17 DDX3X DDX5 DENND2B DIPK2B DKK3 DLC1 DNAJB6 DNAJC18 DOCK1 DPYSL2 DSG3 DST DSTN DUSP1 DUSP6 DYNC1H1 ECE1 ECH1 EEF1G EEF2 EFEMP1 EGR1 EGR2 EID1 EIF1 EIF3L EIF4A1 EIF4A2 EIF4B EIF4G2 EIF4H EIF5 ENG ENO1 ENTPD1 EPAS1 EPS8 ESAM FAM120B FBXO32 FCGRT FERMT2 FGFR1 FHL2 FKBP1A FKBP9 FLNA FMO2 FOS FOXP1 FSTL1 FZD4 GADD45B GBP1 GEM GLG1 GNG12 GNS GOLGA8B GPM6B GPNMB HADHA HEXB HLA-E HMGB1 HMGN3 HNRNPK HNRNPM HNRNPR HP1BP3 HSP90AB1 HSP90B1 ICAM1 ID3 IER2 IFI16 IFI27 IFITM1 IFITM3 IFNGR1 IGFBP4 IGFBP5 IGFBP7 IL6ST ILK INTS10 IP6K2 IRF1 ISCU IST1 ITGA6 ITGB1 ITM2A ITM2B JAG1 JAK1 JUNB KBTBD2 KCTD10 KIAA0040 KIAA1217 KLF10 KMT2E KRT14 KRT17 KTN1 LAMA3 LAMB2 LAMC2 LAPTM4A LDHA LEPROT LIPA LMNA LMOD1 LPCAT2 LPIN3 LRPAP1 LRRC47 LUC7L3 MAFF MAGED2 MALL MAOB MAP1B MATN2 MBNL2 MCAM MCFD2 MMP2 MORF4L1 MPDZ MPZL1 MRFAP1 MSRB3 MTSS1 MYADM MYH9 MYL12A MYL6 MYLK MYO9A NASP NCOA7 NEDD9 NFAT5 NFE2L2 NFIA NFIB NNMT NOLC1 NPC2 NPM1 NPTN NR3C1 NRBP1 NRP1 NTRK2 NUCKS1 NUCLEOLIN NUFIP2 NUPR1 NXF1 OLFML2A OSBPL9 PACSIN2 PALLD PALM2AKAP2 PCF11 PDGFA PDK4 PDLIM1 PDLIM7 PDPN PER2 PFDN5 PFKFB3 PJA2 PLAT PLEKHA5 PLK2 PLS3 PLSCR1 PLXDC2 PLXNB1 PNISR PNRC2 POLR2A POSTN PPIA PPP1R15A PPP2CA PRCP PRKAR1A PRNP PRSS23 PSMB7 PSMC1 PTMA PTN PTPN2 PTTG1IP PUM1 RAB18 RAB5A RAD50 RAP1B RASA4 RBFOX2 RBM25 RBM39 RBMX RBPMS RCAN1 RCN1 RDH11 RELL1 RGS16 RIGI RPL10 RPL10A RPL11 RPL13 RPL14 RPL15 RPL18 RPL21 RPL3 RPL32 RPL34 RPL4 RPL5 RPL6 RPL7 RPL9 RPS14 RPS15 RPS19 RPS3A S1PR1 SAR1A SBNO1 SCPEP1 SERBP1 SERINC1 SERPINB5 SERPING1 SERTAD1 SETX SFRP1 SGK1 SHC1 SHISA5 SKP1 SLC1A5 SLC38A2 SLC3A2 SLC43A3 SLTM SMAD5 SMC5 SON SPARC SPARCL1 SPTAN1 SPTBN1 SRP14 SRSF2 SRSF3 ST13 STOM SULF1 SUN1 SWAP70 SYNE2 TACSTD2 TAGLN TCEAL4 TCF4 TES THBS1 TIMP3 TJP1 TK2 TMEM109 TMEM59 TMEM98 TMTC1 TNC TNFAIP1 TNFRSF10D TNFRSF12A TNFSF10 TPM1 TPM4 TPP1 TRA2B TSPYL2 TUBA1A TUBA1B TUBB TUBB2A TUBB4B TUBB6 UACA UBA1 UBC UBE2G2 USP10 USP11 UTRN VAMP3 VAPA VWF WDR1 WDR83OS WSB1 WWTR1 ZFAND5 ZFP36 ZNF644
Column: DataSheet3.xlsx-TableS15-Unnamed_12
Caption: Click here for additional data file

Genes (371): A2M ABCA1 ACP2 ACTB ACTR2 ACTR3 ADAM9 ADM AKAP13 AKR1B1 ALDH2 ALDOA ALOX5AP ANXA1 ANXA2 ANXA5 AP1S2 AP2M1 APLP2 ARAP1 ARHGAP18 ARHGDIB ARPC1B ARPC2 ARPC4 ARPC5 ASAH1 ATG3 ATP1B3 ATP2B1 ATP6AP1 ATP6AP2 ATP6V0D1 ATP6V1B2 ATP6V1C1 AVPI1 B2M BACH1 BCAP31 BCAT1 BCKDK BNIP2 BNIP3L BST2 BTG1 C1QA C3 CALM1 CALM3 CALR CAP1 CAPG CAPZA2 CAPZB CASP1 CASP4 CAST CAT CCL2 CCL20 CCL3 CCL3L1 CCL3L3 CCL4 CD14 CD163 CD300E CD36 CD44 CD53 CD55 CD68 CD74 CD81 CD83 CD84 CD86 CD93 CD99 CDC42 CDKN1A CFD CFL1 CLEC7A CLIC1 CLTC CMTM6 COLGALT1 COMT CORO1A CORO1C CORO7 CPPED1 CPVL CRELD2 CST3 CTSA CTSB CTSC CTSD CTSS CXCL2 CXCL3 CYBB CYFIP1 CYRIA CYRIB CYTH4 DAZAP2 DHRS3 DNASE2 DOCK2 DOCK4 DOCK8 DPP7 DUSP1 DUSP2 DUSP3 DUSP6 EDEM2 EIF4A1 EMP3 ENG ENO1 EPSTI1 ERAP2 EVI2A F13A1 FAM53C FCER1G FCGR2A FCGR3A FCGRT FERMT3 FES FKBP1A FLII FLOT1 FN1 FTH1 FTL FUCA2 FXYD5 FYB1 G0S2 GABARAP GADD45B GAK GBA1 GBP2 GCA GIMAP4 GLUL GNAI2 GNG10 GNS GPCPD1 GPNMB GPR108 GPR132 GPR183 GPX1 GPX3 GRN GSN GTF2B HADHA HEXB HIF1A HK2 HLA-A HLA-B HLA-C HLA-DMA HLA-DPA1 HLA-DPB1 HLA-DQA1 HLA-DQB1 HLA-DRA HLA-DRB1 HLA-DRB5 HLA-E HSPA5 HTATIP2 ICAM1 IDH1 IFI30 IFI6 IFIT2 IFNGR1 IFNGR2 IGSF6 IL10RA IL1B IL1RN IL6R ILK INSIG1 IQGAP1 IRF8 ISG15 ITGAM ITGAX ITM2B KMO LACC1 LAIR1 LAMTOR4 LAP3 LAPTM5 LCP1 LDHA LGALS1 LGALS3BP LGMN LHFPL2 LIMS1 LIPA LITAF LMAN2 LRPAP1 LRRFIP1 LYZ M6PR MAP2K3 MAPRE2 MARCKS MARCO MAT2A MFSD1 MGAT4A MPEG1 MS4A4A MS4A6A MS4A7 MSR1 MTSS1 MVP MX1 MX2 MXD1 MYL6 NABP1 NAIP NAMPT NCEH1 NCOA4 NECAP2 NFKBIA NFKBIZ NLRP3 NPC2 NPL NR4A2 NRP1 OAS3 OAZ1 OS9 OSTF1 P2RX7 P4HA1 PFDN1 PFKFB3 PFKL PFN1 PGK1 PHLDA1 PIP4K2A PKM PLAUR PLEK PLIN2 PLSCR1 PLXDC2 PPIF PPP1CA PPP1R15A PPT1 PRCP PSAP PSEN1 PTAFR PTGER4 PTPRC PTTG1IP RAB31 RAB5C RAB8A RAP2B RASGEF1B RBM47 REL RGS1 RGS10 RIN2 RIPK2 RNASE1 RNASE6 RNF130 RNF144B RNF149 RNH1 S100A9 SASH3 SAT1 SDCBP SDHB SEMA4A SERPINA1 SERPINB8 SERPINB9 SERTAD1 SFXN3 SGK1 SGPL1 SH3BGRL SH3BGRL3 SH3KBP1 SIPA1L1 SLC2A3 SLC31A2 SLC43A3 SLFN5 SNX2 SOAT1 SOD2 SORL1 SPP1 SQSTM1 SRGN ST8SIA4 SYNGR2 TENT2 TGFBI TGOLN2 THBD TIMP1 TMBIM6 TMED9 TMSB4X TNF TNFAIP2 TNFAIP3 TNFAIP8 TNFRSF1B TNFSF13B TNS3 TPM3 TPP1 TUBA1B TUBA1C TUBB4B TUBB6 TUBGCP2 TXNIP UBE2L6 UCP2 USP15 VAMP3 VAT1 VCAN VDAC1 VIM VOPP1 VSIG4 WARS1 XIAP YWHAH ZC3H12A ZFP36 ZNF267
Column: DataSheet3.xlsx-TableS15-Unnamed_14
Caption: Click here for additional data file

Genes (667): AASDHPPT ACSL3 ACTL6A ACTR3 ADAM9 ADI1 AEBP2 AGFG1 AHSA1 AK2 AK4 ALAS1 ALDH7A1 ALG8 AMD1 ANK3 ANP32E ANXA7 API5 ARCN1 ARF4 ARF6 ARK2N ARL14EP ARMCX3 ARNT ARPC4 ARPC5 ART3 ARV1 ATAD2 ATG3 ATL2 ATP5F1A ATP5F1C ATP5MC1 ATP6AP2 ATP6V1B2 AZIN1 B2M B3GALNT2 B4GALT1 BAG4 BCCIP BCL10 BCL11A BCL2A1 BIRC3 BLOC1S3 BRD3 BRIX1 BZW1 C11orf58 C1QBP C1orf56 C6orf62 CACUL1 CACYBP CADM1 CALCOCO2 CALM2 CALR CALU CAMK2D CAND1 CAPRIN1 CAPZA1 CAPZA2 CASP2 CASP3 CBFB CBX3 CCDC47 CCL20 CCNB1 CCNC CCT3 CCT4 CCT6A CCT8 CD24 CD47 CD59 CDC123 CDC42 CDC42EP4 CDC50A CDH1 CDK7 CEBPG CEP57 CFB CHCHD7 CHI3L2 CHKA CHML CHORDC1 CHP1 CKS1B CLEC7A CLIC4 CLN5 CLOCK CLTC CLU CMAS CNIH4 CNOT6L CNOT7 CNP COLGALT1 COMMD5 COPA COPB2 COPS2 COPS4 COPS5 COX20 COX7A2L CRBN CRKL CSTF3 CTTN CXADR CXCL10 CXCL2 CXCL3 CYP51A1 CYRIB DAAM1 DAP3 DAPP1 DCAF13 DCUN1D4 DDIT4 DDX1 DDX17 DDX21 DDX39A DDX42 DDX47 DDX52 DEDD DERA DHRS3 DIPK2A DKC1 DNAJA4 DNAJB14 DNAJC3 DNTTIP2 DOCK5 DRG1 DSC2 DUT EAF1 EBNA1BP2 EBP EDEM1 EDEM3 EED EEF1B2 EFNA5 EFR3A EHF EIF1AD EIF2B1 EIF2B3 EIF2S1 EIF2S2 EIF2S3 EIF3E EIF3M EIF4A3 EIF4E EIF4EBP1 EIF4G2 ELF5 EMC3 ENAH ENSA EPRS1 ERRFI1 ETNK1 ETV6 EXOSC7 FAM117B FAM91A1 FANCD2 FAR1 FARSB FAS FBXO32 FDCSP FDFT1 FDPS FH FKBP9 FMO2 FNBP1L FNDC3B G3BP1 G3BP2 GABRP GADD45GIP1 GATAD2B GATD3 GBP1 GDI2 GGH GHITM GLTP GLUL GMPS GNAS GNG12 GNL2 GNL3 GOLGA3 GOLT1B GORASP2 GPI GPR180 GRHL1 GRHL2 GTF2H1 GTF3C6 GTPBP4 H1-0 H2AZ1 H3-3B HAT1 HBP1 HBS1L HDAC1 HERPUD1 HEXIM1 HIBADH HIBCH HIF1A HIPK3 HMGB3 HMGCS1 HMGN1 HMGN2 HMGN3 HNRNPH2 HNRNPU HPRT1 HSD17B12 HSP90B1 HSPA14 HSPA1A HSPD1 HSPE1 HTATIP2 HTATSF1 IARS1 IDH1 IDI1 IFIH1 IFRD1 IL27RA ILF2 ING3 INO80D INSR IRF2BP2 ITGA6 ITGB1 ITGB8 JPH1 KDELR2 KIF5B KMO KPNA1 KPNA2 LAMP2 LANCL1 LARP4 LARP4B LDHA LETM1 LIN7C LMO4 LRPPRC LRRC1 LSM12 LSM14A LSM7 LTF LYPLA1 LYSMD1 MAD2L2 MAGED1 MAL2 MAPK1IP1L MARCKS MATR3 MDH1 MDM2 MED30 MED8 MEST MIA3 MIDEAS MIER1 MMADHC MMP7 MORF4L1 MORF4L2 MPZL1 MRPL1 MRPL14 MRPL15 MRPL3 MRPL32 MRPL51 MSH6 MTCH2 MTFR1 MTPAP MXD1 NAA50 NAMPT NASP NCK1 NCKAP1 NCOA4 NCOA7 NDUFA5 NDUFA9 NEIL2 NEMF NET1 NFE2L2 NFIB NFYA NGLY1 NHSL1 NIPA2 NKX3-1 NMD3 NME1 NOL11 NOP16 NOP58 NRBF2 NUCKS1 NUDCD1 NUDT19 NUDT5 NUP160 NUP50 NUP62 NUP88 OAT OCIAD2 OLA1 PA2G4 PABPC4 PADI2 PAFAH1B2 PAICS PAIP1 PAN3 PAPSS1 PARD6B PARP1 PARP14 PCMT1 PCMTD1 PCMTD2 PCNP PDCD6 PDHA1 PDIA3 PDIA6 PDLIM5 PFKFB2 PFN1 PGAM5 PGRMC1 PHACTR2 PI15 PIAS1 PIGY PIP4K2A PITRM1 PLK2 PLS3 PNRC1 POLD2 POLR1C POLR2G POLR2K PON2 PPIE PPIL4 PPM1A PPM1H PPP1CB PPP1R9A PPP2R2A PPP3CA PPP6R3 PPT1 PRDX1 PRDX2 PRKDC PROM1 PRPF40A PRPS2 PRRC2C PSD3 PSMA1 PSMA4 PSMB1 PSMB2 PSMB4 PSMB5 PSMD1 PSMD11 PSMD12 PSMD14 PSMD2 PSMD4 PSMD6 PSMG3 PTEN PTK2 PTP4A1 PTP4A2 PTPRS PUM2 PWP1 PYURF QKI RAB10 RAB11A RAB18 RAB1A RAB2A RAB3GAP2 RAB5A RAB6A RAD52 RAN RANBP1 RAP1GDS1 RAP2B RARRES1 RBBP5 RBBP7 RBM17 RBM28 RBM39 RBM6 RBMS1 RBMX RC3H1 RCN2 RDH10 RGS16 RHEB RHNO1 RIN2 RIOK1 RMND5A RND3 RNF114 RNF144B RNF168 RNF34 RO60 RPA1 RPF2 RPL7 RRAGB RRP15 RSL1D1 RSPRY1 RSRC2 RSU1 RTKN RTN3 RUFY3 RWDD2B SAA1 SAA2 SACM1L SAE1 SAFB SARNP SAT1 SBNO1 SCAMP3 SCFD1 SCPEP1 SDC4 SDCBP SDHB SEC13 SEC22B SEC23B SEC31A SEH1L SELE SELENBP1 SENP5 SERBP1 SERP1 SERPINB7 SET SF3B1 SFXN1 SKA2 SKIL SLBP SLC12A2 SLC19A2 SLC25A5 SLC2A1 SLC30A7 SLC35F2 SLC35F6 SLC39A11 SLC41A2 SLC5A6 SMS SMU1 SNW1 SNX27 SOD2 SOX11 SOX4 SP3 SPCS2 SQLE SRI SRP72 SRP9 SRPK2 SRSF1 SRSF3 SRSF6 SSB SSBP1 SSR1 SSR2 STAT1 STAT3 STK17B STRADB STRAP STRN3 SUB1 SUCLG2 SUCO SULF1 SUMO1 SYAP1 SYNCRIP TAF2 TAX1BP1 TBL1XR1 TCEA1 TCEAL4 TCIM TFAP2C TFB2M TFCP2L1 TFG TFRC THAP5 THOC7 TIA1 TIAL1 TIMM17A TIMM23 TLK1 TM2D3 TM9SF2 TM9SF3 TMED2 TMEM123 TMEM33 TNFAIP2 TNFRSF11B TNFSF13B TOB1 TOR1AIP2 TPD52 TRA2A TRAM1 TRAPPC3 TRIM59 TRIP12 TRNT1 TRPS1 TSC22D1 TSG101 TSPAN13 TSPAN6 TSPYL1 TSR1 TTC3 TUBGCP4 TULP4 TVP23B U2SURP UAP1 UBA52 UBA6 UBAP2L UBD UBE2D3 UBE2G1 UBE2V1 UBE2V2 UBE2W UBE4A UBXN2B UBXN4 UCHL3 UCHL5 UCK2 UGP2 USP22 USP48 UTP18 VBP1 VCPIP1 VDAC3 VGLL4 VPS26A VPS29 VPS35 VTA1 WDR12 WDR3 WDR43 WDR48 WDR75 WTAP XPOT XRCC6 XRRA1 YBX1 YTHDF1 YTHDF3 YWHAE YWHAQ YWHAZ YY1AP1 ZBTB33 ZBTB41 ZDHHC13 ZFAND6 ZFP36L1 ZFR ZMPSTE24 ZNF146 ZNF622 ZNF7 ZNF761 ZRANB2
Column: DataSheet3.xlsx-TableS15-Unnamed_16
Caption: Click here for additional data file

Genes (214): AARD ACTL6A ADI1 ADRM1 ALDOA ALG3 ANAPC11 AP2M1 ARPC1B ATP5F1E ATP5MC1 ATP5MC3 ATP5PF ATP5PO AZGP1 BUD31 C1GALT1C1 C8orf33 CALM2 CALML5 CALR CALU CAPG CAPNS1 CCDC124 CCDC91 CCNB1 CCT2 CCT5 CD24 CD9 CENPN CFL1 CHCHD2 CHI3L2 CKS1B CLDN3 CLDN4 CMAS CNOT2 COX4I1 COX6A1 COX6C COX7C CRABP1 CREB3 CRIP2 CRYAB DBI DCTPP1 DEK DNAJA1 DNAJC8 DNMT1 EBP ECHS1 EHF EIF3I EIF4EBP1 ENY2 EPCAM ERGIC2 FXYD3 FXYD5 GABRP GAPDH GPI GPNMB GSTP1 GTF3C6 H1-2 H2AZ1 H3-3B HDAC2 HDDC2 HLA-B HMGB1 HMGB3 HMGN2 HSBP1 HSP90AA1 HSPB1 ID2 IDH2 IFI27 IFI6 ILF2 ISG15 KRT14 KRT17 KRT18 KRT19 KRT6B KRT7 KRT8 LAMTOR4 LDHB LGALS1 LGALS3 LSM3 LSM4 MAGEA4 MARCKSL1 MDH2 MELK MIF MKI67 MRPS26 MRPS35 MSLN MTDH MYL12B MYL6 NDRG2 NDUFB6 NDUFB9 NDUFS5 NDUFS6 NUCKS1 NUDC NUSAP1 NUTF2 P4HB PCNA PDCD5 PDIA6 PERP PFN1 PIN4 PKM POLR2K PPIA PRC1 PRDX1 PRDX2 PRDX3 PRR15L PSIP1 PSMA4 PSMA7 PSMB3 PSMC3 PTMA PUF60 RAD21 RAN RANBP1 RBM8A RGS10 RNASE1 RPL13 RPL17 RPL32 RPL35 RPL35A RPL39 RPL8 RPS10 RPS15 RPS18 RPS19 RPS27 RPS27A RPS6 RPS7 RPS8 S100A11 S100A16 S100A6 SDC1 SEC11A SEC61G SERF2 SERP1 SH3BGRL3 SLC25A5 SLC43A3 SLPI SNRPB SNRPD1 SNRPD2 SNRPE SPINT2 STMN1 STOML2 SUB1 SUGT1 SUMO2 TACSTD2 TBCB TK1 TMA7 TMEM147 TMSB10 TMSB4X TOMM5 TPD52L1 TPI1 TPRKB TRIM28 TUBA1B TXN UBB UBL5 UGP2 UQCR10 UQCRC1 UQCRH VPS28 VTCN1 YBX1 YWHAQ ZMYM3 ZWINT
Column: DataSheet3.xlsx-TableS15-Unnamed_18
Caption: Click here for additional data file

Genes (862): A2M AAR2 AATF ABCF1 ABI2 ABLIM1 ACAA2 ACAT2 ACLY ACP1 ACTB ACTG1 ACTG2 ACTL6A ACTN4 ACTR3 ADAR ADIPOR1 ADORA2B ADSS2 AFAP1 AFF4 AFG3L2 AGFG1 AGO1 AHCY AIF1L AKIRIN1 AKT3 AKTIP ALDH1A3 ALDOA ALPL AMD1 AMMECR1L AMN1 ANKRD27 ANKRD36 ANXA5 AP2B1 APH1A APLP2 APMAP APP ARCN1 ARF1 ARHGAP5 ARID4B ARK2N ARL4C ARMCX3 ARPC1A ASH1L ATAD5 ATF3 ATF6 ATF7 ATF7IP ATIC ATL2 ATP2A2 ATRX ATXN7L3B AZIN1 BBX BCL11A BCLAF1 BICD1 BIRC6 BLTP2 BNIP3L BPTF BRD10 BRD2 BRD3 BSDC1 BTBD10 BTG3 BYSL C18orf32 C1orf198 C2CD5 C4orf46 C6orf89 CA3 CACYBP CADM1 CALD1 CALR CALU CANX CAPN2 CAPRIN1 CASC3 CBX5 CCDC50 CCDC91 CCN1 CCN2 CCNC CCND1 CCND3 CCNI CCT3 CCT4 CCT5 CCT7 CD24 CD46 CD9 CDC42EP4 CDC50A CDC5L CDH1 CDKAL1 CEBPG CEP57 CHD3 CHD4 CHMP3 CLDN3 CLDN4 CLDN7 CLIC4 CLTC CLU CMAS CNN3 CNNM4 CNOT1 CNOT7 CNOT8 CNP CNST COG2 COPA COPG1 CORO1C COX7A2L CPD CPSF3 CRISPLD1 CRKL CSDE1 CSNK2A1 CSRP1 CTDSP2 CTNND1 CUL7 CX3CL1 CYB561 CYFIP1 DAP DAPK3 DAXX DBR1 DCAF12 DCAF7 DCAKD DCTN1 DCTPP1 DDAH2 DDB1 DDX20 DDX23 DDX47 DEDD DEGS1 DERA DERL1 DHCR7 DHTKD1 DHX30 DHX40 DIDO1 DIPK2A DLGAP1 DNAH14 DNAJA1 DNAJB1 DOCK4 DOCK5 DPYSL2 DPYSL3 DSC2 DSG2 DSP DST DSTN DTD1 DTNB DUS4L DUSP16 DUSP3 DYNC1I2 DYNC2LI1 E2F6 ECE1 EDC3 EDN1 EEF1A1 EEF1G EEF2 EFHC1 EFNA5 EFR3B EHF EIF1 EIF2A EIF3C EIF3D EIF3E EIF3F EIF3L EIF4A2 EIF4G1 ELAPOR1 ELF3 ELP2 EMP1 ENO1 ENSA EPCAM EPRS1 EPS8 ERAL1 ERBB3 ERGIC2 ERGIC3 ERRFI1 ETNK1 ETV6 EXOC1 EXOC7 EZR F11R FAM120B FAM222B FAM50B FAM53C FARP1 FARSB FASTKD5 FAT1 FAT4 FBXO7 FDFT1 FERMT2 FERRY3 FGD6 FGFR1 FGFR1OP2 FH FHL2 FIG4 FIP1L1 FLII FLNA FLNB FNBP1L FTSJ3 FXR1 FZD3 GABARAPL1 GABRP GAK GALNT11 GANAB GAPDH GATAD2B GATC GBE1 GDE1 GDI2 GFPT1 GLO1 GLYATL2 GMPS GNAI3 GNAS GNPAT GNPTAB GOLGA2 GOLGA8B GOLGB1 GOLT1B GORASP2 GPAA1 GPATCH8 GPI GPM6B GPR161 GRSF1 GSTA4 GTF3C3 GUCY1A1 H3-3A HADHA HADHB HAUS6 HAX1 HDAC2 HDLBP HEBP1 HGS HINT3 HIP1R HIPK2 HK2 HNRNPA1 HNRNPDL HNRNPH3 HSP90AA1 HSP90AB1 HSP90B1 HSPA13 HSPA1B HSPA5 HSPA8 HSPD1 HTATSF1 IFRD1 IFT80 IGFBP3 IGFBP5 ILF2 ILF3 ILRUN IMPACT ING3 ING4 INHBA INO80D INTS10 INTS7 IPO8 IPO9 IRF2BP2 ITGA6 ITGB1 ITPR2 IVNS1ABP IWS1 JMJD1C JUP KANSL1 KAT7 KBTBD6 KDELR2 KDM3A KDM4C KDM5A KDM5B KIAA1549 KIF1A KIF1B KIF5B KIFAP3 KIT KLF7 KLHL9 KMT2E KPNA6 KRT15 KRT16 KRT19 KRT23 KRT6B KRT7 KRT8 KRT81 LAMC2 LAMP2 LANCL1 LDHB LITAF LMAN1 LMNA LMTK2 LPAR2 LPGAT1 LPIN1 LRATD1 LRP6 LRPPRC LRRC41 LRRC8D LRRCC1 LSG1 LSM14A LTAP1 LTN1 LZTR1 M6PR MAGED1 MAGED2 MAGT1 MAP1B MAP2K3 MAP3K2 MAP4 MAPRE1 MAPRE2 MATR3 MBD1 MBOAT1 MCPH1 MDH2 MED13L MED17 MED21 MED23 METAP2 MFN1 MFN2 MGP MGST1 MICAL3 MKLN1 MLF1 MLF2 MMADHC MMP7 MOB4 MPDZ MPZL1 MRFAP1 MRPL3 MRPL45 MRPS10 MRPS35 MRTFA MSH6 MSMO1 MTCL2 MTF2 MTIF2 MUC16 MUC5B MXI1 MYADM MYBBP1A MYC MYNN MYO6 NAP1L1 NAPG NARS1 NBPF14 NBPF9 NCBP2 NCOA7 NCSTN NDEL1 NDRG2 NDST1 NDUFA9 NECAP1 NEDD9 NELFCD NELFE NET1 NF1 NFIA NFIB NFYA NIPA2 NIPBL NOA1 NOL11 NONO NOP2 NOP56 NOTCH2 NPIPB5 NR1H2 NR4A1 NRBP1 NSUN2 NSUN7 NT5DC3 NUCB1 NUCLEOLIN NUDT21 NUFIP2 NUMA1 NUP153 NUP155 NUP188 NUP88 OAT OGA OLA1 OSBPL9 OSER1 OXCT1 P4HA1 P4HB PABPC1 PACC1 PACSIN2 PADI2 PAICS PAIP1 PALLD PAN2 PAPOLG PAPSS1 PARP1 PCGF3 PDE4B PDIA4 PDIA6 PDK3 PDP1 PDPK1 PDXDC1 PEG3 PERP PFKL PFKP PGK1 PGM3 PGRMC1 PHF3 PHIP PIAS3 PIGC PIK3C3 PITRM1 PKP2 PLEKHA5 PLEKHM3 PLOD1 PLRG1 PMM2 POLDIP2 POLR1B POLR1C POLR2A POLR2B POT1 PPL PPME1 PPP1R12B PPP1R15A PPP1R2 PPP2R1A PPP2R2A PPP4R1 PRAME PRDX6 PRLR PROM1 PRPF3 PRPF31 PRPF38A PRPF38B PRPF8 PRRC2B PRSS8 PRTFDC1 PSMD5 PSMF1 PTBP3 PTHLH PTK2 PTK7 PTP4A1 PTPN11 PTPRF PTPRK PTTG1IP PUF60 PUM1 PUM2 PXDN PYGB QSOX1 RAB10 RAB11FIP4 RAB14 RAB34 RAB3D RAB3GAP2 RAB6A RABGAP1L RAD1 RAD52 RAPGEF2 RASSF8 RBBP4 RBFOX2 RBMX RC3H1 RCN1 RCN2 RCOR3 REL RESF1 REV3L RGS2 RHNO1 RIF1 RIOK1 RIOK3 RIPK2 RMND5A RNF10 RNF11 RNF138 RNF216 RNF24 RNF38 RO60 RPA1 RPAP3 RPL10 RPL10A RPL12 RPL13A RPL17 RPL19 RPL3 RPL4 RPL5 RPL6 RPL7A RPL9 RPLP0 RPN1 RPN2 RPRD1A RPS3 RPS3A RPS4X RPS5 RPS6 RPS7 RPS8 RPSA RPUSD4 RRAGA RRN3 RTKN RTN3 RUSC1 RUSC2 SBNO1 SCAF8 SCAMP3 SCPEP1 SCYL1 SDE2 SEC31A SEC61A1 SEH1L SERPINB5 SERPINB8 SERPINE2 SERTAD1 SESN2 SETD2 SFRP1 SGPL1 SGTA SH3BGRL SINHCAF SLBP SLC11A2 SLC12A2 SLC1A5 SLC20A2 SLC25A3 SLC25A36 SLC25A39 SLC30A9 SLC38A2 SLC39A1 SLC39A6 SLC3A2 SLC44A2 SLC5A6 SLC6A14 SLC9A6 SMARCA4 SMARCA5 SMARCE1 SMG7 SNRNP200 SNX11 SNX17 SOCS6 SORL1 SP3 SPAG9 SPICE1 SPINT2 SPOPL SPTBN1 SQLE SRD5A1 SRGAP2 SRP72 SRPK1 SRRM2 SRRT SRSF1 SRSF2 SRSF3 SSR1 SSR2 ST13 STAMBP STAT3 STAU1 STIP1 STK38L STRAP SUCO SUMO2 SUN1 SYNCRIP SYPL1 SYS1 TAF7 TAGLN2 TARDBP TARS1 TBC1D14 TBCC TCEA1 TCP1 TES TET1 TET2 TFB2M TFCP2L1 TFG TGOLN2 THBS1 THOC6 TJP1 TLR5 TM4SF1 TM7SF3 TMEM123 TMEM131L TMEM165 TMEM18 TMEM181 TMEM184C TMEM8B TMEM9 TMEM97 TMPO TMX3 TNFAIP1 TNFRSF12A TNFRSF21 TOB2 TOMM20 TOP1 TOPORS TOR1AIP1 TPD52L2 TPI1 TPM4 TPR TRAF5 TRAP1 TRIB1 TRIM2 TRIM24 TRO TSC22D2 TSN TSPAN6 TSPYL4 TUBA1A TUBA1C TUBB TUBB2A TUBB4B TUBB6 TUFM TUFT1 TULP4 TWF1 TXNRD1 UBAP1 UBAP2L UBC UBE4B UBQLN2 UHMK1 UNC45A USP14 USP22 USP34 USP39 UTP18 UTP25 VAPA VAPB VAT1 VCF1 VCP VDAC1 VDAC2 VEZF1 VIM VPS37A VPS4B VPS52 VTCN1 WAC WBP11 WDR1 WDR44 WDR45B WSB1 WWTR1 YARS2 YES1 YIPF3 YWHAQ YWHAZ YY1AP1 ZBTB35 ZBTB43 ZFAND5 ZFP3 ZFR ZKSCAN8 ZNF135 ZNF146 ZNF148 ZNF165 ZNF207 ZNF24 ZNF266 ZNF274 ZNF292 ZNF384 ZNF441 ZNF451 ZNF460 ZNF532 ZNF562 ZNF605 ZNF644 ZNF652 ZNF664 ZNF692 ZNF766 ZNF83 ZNF880 ZNF91 ZSCAN21 ZW10 ZZZ3
Column: DataSheet3.xlsx-TableS15-Unnamed_20
Caption: Click here for additional data file

Genes (295): ABCA1 ACSL5 ADAM10 ADAM17 ADAMTS1 ADAMTS2 ADH1B ADI1 AK4 ANKRD10 ANXA1 ANXA2 ANXA5 AQP1 ARF4 ARF6 ARID5B ARL6IP5 ARPC2 ASAH1 ATG12 ATP2A2 ATP2B1 ATP2B4 AXL B2M B4GALT1 BCAT1 BCHE BCL10 C1R C1S C1orf56 C3 C4A CACUL1 CALD1 CALM2 CALR CALU CAMK2D CASP10 CASP4 CASP6 CAST CAV1 CCDC80 CCL2 CD2AP CD59 CDC42 CDH11 CDH6 CFB CFH CFI CHI3L1 CHP1 CLDN1 CLDN11 CLIC4 CLOCK CNEP1R1 CNN3 COL3A1 COQ10B COXFA4 CPXM1 CRISPLD2 CRYAB CTTN CXADR CXCL1 CXCL12 CXCL2 CYP1B1 CYP51A1 CYSTM1 DAAM1 DAD1 DNAJC3 DUSP1 EAF1 ECH1 EFEMP1 EFNA5 EGR1 EIF4B EMP1 EMP3 ENPP2 EPGN EPS8 ERRFI1 EVI5 EZR FAM114A1 FAS FERMT2 FGD6 FKBP9 FOXP1 FUNDC2 GBP1 GBP3 GNAI3 HEG1 HIF1A HMGN2 HP HSP90B1 HSPA5 HSPB1 ID3 IFI16 IFI27 IFI6 IFITM1 IFITM3 IGF1 IGFBP3 IGFBP4 IL6ST INMT IQCK IRAK3 ITGB8 KDELR3 KLF10 KLF6 KPNA4 KRT18 LAMTOR5 LEPROT LGALS1 LGALS3BP LMAN1 LRP2 LRRFIP1 LXN LYSMD3 MAP1B MCC MDM2 MDM4 MEST MIDEAS MIF MLF1 MORF4L1 MRPL32 MYH10 MYL6 NABP1 NAMPT NDUFA12 NDUFB2 NFIA NFKBIA NHSL1 NKX3-1 NNMT NOP16 NTRK2 OGN PALM2AKAP2 PAN3 PARD6B PDCD5 PDGFA PDGFRA PDIA3 PDPN PER2 PGM2 PGM3 PHACTR2 PITPNA PKHD1L1 PLA2G2A PLAT PLAUR PLIN2 PLS3 PNRC2 PODN PON2 PPA1 PPIB PPP6R3 PRDX3 PRG4 PRSS23 PTEN PTPRS RAP2B RARRES1 RARRES2 RBBP7 RBMS1 RECK RELL1 RIN2 RND3 RNF14 RPL12 RPL36AL S100A6 SAA1 SAA2 SAMD8 SAR1A SDC4 SDCBP SEC22B SEL1L3 SERF2 SERINC5 SERPINB2 SERPINB8 SERPINB9 SERPINF1 SERPING1 SET SGCB SGK1 SIAE SKA2 SKP1 SLC16A4 SLC30A7 SLC35F6 SLC38A2 SLC38A6 SLC40A1 SLC41A2 SLPI SOAT1 SOCS4 SOD2 SON SPCS2 SRGAP2C SRP14 SRSF6 STAT2 STEAP2 STEAP4 STK17B STRN3 SULF1 SUMF2 TENT5A TFG TFPI TIMP1 TJP1 TK2 TM4SF1 TMA7 TMBIM4 TMEM14A TMEM205 TMEM59 TMSB4X TNFAIP2 TNFAIP8 TNFRSF11B TOB1 TOR1AIP2 TPT1 TRIB1 TSC22D1 TSC22D2 TSPAN3 TSPYL1 TXNDC12 TXNRD1 UACA UAP1 UBB UBE2G1 UBXN4 UGDH UQCR10 USP3 VAPA WDR43 WEE1 WSB1 WTAP YIPF5 ZBED5 ZFC3H1 ZFP36L1
Column: DataSheet3.xlsx-TableS15-Unnamed_22
Caption: Click here for additional data file

Genes (5): CCL5 CXCL13 EPSTI1 IFITM1 MARCO
Column: DataSheet3.xlsx-TableS16-Unnamed_1
Caption: Click here for additional data file

Paper: PMC8978671 (part 2 of 2)
